Paper: PMC11579509
Gene lists read by software from the paper's tables and supplementary files (Rummagene). Names were converted to human gene symbols, whatever the organism studied; row order is not kept.

Column: 41598_2024_80263_MOESM2_ESM.xlsx-Supplementary_Table_1-Unnamed_1
Genes (17): ENTPD1, CD19, CD40, CD27, CXCR4, SDC1, KIT, CD47, PTPRC, SLAMF7, VSIR, GPRC5D, IGF1R, CD28, CD38, NCAM1, IL6R

Column: 41598_2024_80263_MOESM2_ESM.xlsx-Supplementary_Table_2-Unnamed_2; 41598_2024_80263_MOESM2_ESM.xlsx-Supplementary_Table_3-Unnamed_2
Genes (12): CXCR4, CD28, NCAM1, CD40, CD19, CD27, CD38, IL6R, SDC1, IGF1R, PTPRC, KIT

Column: 41598_2024_80263_MOESM2_ESM.xlsx-Supplementary_Table_4-Unnamed_2; 41598_2024_80263_MOESM2_ESM.xlsx-Supplementary_Table_5-Unnamed_2
Genes (5): CD47, VSIR, SLAMF7, ENTPD1, GPRC5D
